Paper: PMC9459977
Gene lists read by software from the paper's tables and supplementary files (Rummagene). Names were converted to human gene symbols, whatever the organism studied; row order is not kept.

Column: sensors-22-06420.nxml--Function
Caption: 30-dimensional functions were solved with FSGWO and FSGWO2, and the results are shown in **Table 10**  Results of FSGWO and FSGWO2 for 30-dimensional functionsF1STDF2F3F4F5F6F7F8F9F10F11F12F13F14F15
Genes (10): ATP5PF, F10, F11, F12, F2, F3, F5, F7, F8, F9
